Paper: PMC3746678
Gene lists read by software from the paper's tables and supplementary files (Rummagene). Names were converted to human gene symbols, whatever the organism studied; row order is not kept.

Column: fimmu-04-00241.nxml--Receptor
Caption: homing receptors on the surface of T cells with their respective ligands on vasculature (**2**)  Chemokine receptors expressed by murine T cellsCXCR3CXCR4CXCR6CCR1CCR2CCR3CCR4CCR5CCR6CCR7CCR8CCR9CCR10
Genes (13): CCR1 CCR10 CCR2 CCR3 CCR4 CCR5 CCR6 CCR7 CCR8 CCR9 CXCR3 CXCR4 CXCR6
